Paper: PMC6499311 (part 1 of 3)
Source: Rummagene, which extracts columns of genes from supplementary tables. Genes are given as human symbols even where the study used another organism, and not in the table's order.

Column: supp_gr.243345.118_Supplemental_Table_S8.xlsx-S8B_Het1A-HNF4A_2d_5x_open-Nearest_Ensembl
Caption: Supplemental Material
Genes (1842): AADACL4 ABCB11 ABCF3 ABCG2 ABHD17C ABHD2 ABHD4 ABI3BP ABLIM3 ABR ABRACL ABTB2 ABTB3 ACAN ACBD3 ACER3 ACKR2 ACKR3 ACOT11 ACOT7 ACOX2 ACOX3 ACOXL ACSBG1 ACSBG2 ACSL1 ACSL4 ACSL5 ACSL6 ACSM6 ACSS1 ACTL7A ACTL8 ACTR3 ACVR2A ADA ADAM10 ADAM19 ADAM7 ADAMTS14 ADAMTS17 ADAMTS18 ADARB1 ADCK1 ADCY8 ADCY9 ADCYAP1R1 ADD1 ADD3 ADGRA1 ADGRD1 ADGRF1 ADGRG2 ADGRL1 ADGRV1 ADM ADO ADORA2B ADPGK ADRA1B ADRA2A ADRA2B ADRB2 ADTRP AGK AGRP AGTPBP1 AIMP2 AJAP1 AKAP13 ALDH1A3 ALDH1B1 ALDH2 ALDH3B1 ALDH4A1 ALDH8A1 ALKBH5 ALOX5AP ALPK3 ALPP ALX4 AMER3 AMIGO1 AMOTL1 AMZ1 ANGEL1 ANGEL2 ANGPT1 ANGPTL2 ANKDD1A ANKEF1 ANKRD13B ANKRD40 ANKRD46 ANKRD9 ANKS1A ANO1 ANO10 ANO2 ANPEP ANXA11 ANXA13 ANXA2 AOX1 AP4S1 APBB2 APEH APLN APLP2 APOA1 APOBEC3A APOL1 APOL5 APPL2 ARAP3 AREL1 ARF6 ARFGAP3 ARHGAP17 ARHGAP23 ARHGAP29 ARHGAP35 ARHGAP6 ARHGEF10L ARHGEF16 ARHGEF2 ARHGEF6 ARID1B ARID5B ARK2N ARL8A ARL8B ARNT2 ARSG ASAP1 ASAP2 ASB7 ASIC2 ASPDH ASS1 ASXL1 ATG4C ATG7 ATOSA ATP10B ATP13A5 ATP1A2 ATP1A3 ATP2B2 ATP2B4 ATP5MJ ATP8B2 ATP9A AURKB AVP AXIN1 AZIN1 B3GNT5 B3GNT6 B3GNT7 B4GALT3 BACH2 BAIAP2 BASP1 BBOX1 BCAP31 BCAR1 BCAS4 BCL2L10 BCL2L11 BCL2L14 BCL3 BCL6 BCO1 BCR BICDL1 BIRC3 BLOC1S2 BLOC1S3 BLVRA BMF BMP4 BNC1 BOC BPI BPIFB1 BPIFB4 BPNT2 BRD7 BRF1 BRINP1 BRINP2 BRME1 BSN BTBD1 BTNL8 C12orf75 C14orf132 C16orf96 C17orf75 C1QL1 C1QTNF1 C1QTNF4 C1QTNF8 C1orf105 C1orf141 C1orf210 C20orf204 C2CD3 C3orf18 C3orf52 C3orf85 C6orf132 C7orf33 C8B CABLES1 CABP1 CACNA2D2 CACNA2D3 CADPS CALCB CALD1 CALHM2 CALM1 CAMK2A CAMK2G CAMKK2 CAPN11 CAPN2 CAPZA1 CARD10 CARS1 CAST CASZ1 CATSPER3 CATSPERB CBLB CBY3 CCDC117 CCDC124 CCDC158 CCDC180 CCDC69 CCDC81 CCDC88C CCKAR CCN1 CCNJL CCNY CCR1 CCSER2 CD109 CD163 CD200 CD226 CD28 CD300A CD300LD CD46 CD47 CD55 CD58 CD6 CD82 CDC14B CDC34 CDC42 CDC42BPG CDC42SE2 CDC50B CDCA7L CDCA8 CDH13 CDH19 CDH22 CDH23 CDH3 CDH4 CDH6 CDHR2 CDK1 CDK18 CDK3 CDKL1 CDKN1A CDON CDR2 CDRT4 CDS2 CDX1 CEBPD CEMIP2 CENPF CEP350 CERK CES4A CFAP20 CFAP54 CFAP90 CFL1 CHAMP1 CHAT CHDH CHGA CHKA CHL1 CHMP4B CHPT1 CHRNB1 CHRNB4 CIAO2A CIDEC CIMAP2 CIMIP1 CIRBP CIROZ CISH CLCN4 CLDN10 CLDN14 CLDN16 CLDN2 CLDN23 CLDN25 CLDN7 CLEC16A CLEC18B CLIC5 CLMN CLMP CLPP CLSTN2 CLTB CMBL CMIP CMTM7 CMTM8 CNGB1 CNNM1 CNOT1 CNOT12 CNPY1 CNST CNTF CNTN2 CNTNAP2 CNTROB COCH COG4 COL13A1 COL17A1 COL22A1 COL26A1 COL6A5 COL9A2 COMMD9 COPG1 CORO2A CORO2B COTL1 COX4I2 COX6A2 COX6C CP CPA6 CPB2 CPD CPEB3 CPM CPN1 CPNE8 CPOX CPT1A CPXM2 CRABP1 CREB3L3 CREG2 CRHR1 CRHR2 CRK CRYBA1 CRYBG2 CSAD CSF2RB CSF3R CSNK2A3 CTCFL CTDSP1 CTDSP2 CTDSPL CTH CTNNB1 CTNND2 CTSL CTXND1 CXADR CXCL12 CXXC5 CYB5A CYCS CYP11A1 CYP1A1 CYP1A2 CYP26B1 CYP2B6 CYP2S1 CYP2W1 CYP4B1 CYRIA CYRIB CYTH1 DAB2IP DACT1 DAD1 DAP DAP3 DAPK1 DAPK2 DBI DCAF1 DCAF12 DCANP1 DCHS1 DCTD DDX11 DDX55 DDX56 DELE1 DENND1B DENND2A DENND2B DENND4A DEPTOR DGAT2 DGLUCY DHCR7 DHRS11 DHRS3 DIAPH1 DIO1 DIPK1A DIRAS3 DIS3L DIS3L2 DKK3 DLG1 DLGAP4 DLST DLX3 DMBX1 DMD DMRTB1 DMXL2 DNAAF11 DNAAF19 DNAAF4 DNAH5 DNAJC18 DNAJC5 DNAJC6 DNASE1L3 DNMBP DNMT1 DNMT3L DOK1 DOLPP1 DONSON DOP1B DPP4 DPP6 DPYSL3 DRC4 DRD2 DSCAML1 DSN1 DST DTNBP1 DUSP5 DUSP6 DVL1 DVL3 DYNC2I2 DYNLRB2 DYSF E2F3 EAPP ECE1 ECHDC3 ECT2 EDC3 EDDM3B EDF1 EDN1 EDN2 EDN3 EEF2 EEIG1 EEPD1 EFEMP1 EFNA1 EFR3A EGFL7 EHD1 EID3 EIF4EBP2 EIF4G3 ELAC1 ELF3 ELF4 ELK3 ELL ELL2 ELOC EMILIN2 EMP1 ENAH ENGASE ENOX2 EPAS1 EPB41L1 EPB41L3 EPB41L4A EPB41L4B EPDR1 EPG5 EPHB1 EPPK1 EPS15L1 ERC2 ERCC4 ERLIN1 ESCO1 ESR1 ESYT2 ESYT3 ETFBKMT ETNPPL ETS1 ETS2 ETV1 ETV6 EVA1B EVA1C EVX1 EXOC6B EXOC7 EXPH5 EXT1 EXTL1 EYA2 EYA3 F2R F2RL1 F2RL2 FA2H FABP12 FABP6 FADD FADS3 FAF2 FAM114A2 FAM124B FAM163A FAM241B FAM9A FAM9B FAM9C FANCC FASLG FAT1 FBN2 FBXL7 FBXO17 FBXO27 FBXO32 FBXO44 FBXW11 FCER1G FCHO2 FCHSD2 FCSK FEM1B FGF10 FGF12 FGF14 FGFR2 FGFR4 FHAD1 FHIT FHL1 FLI1 FLNB FLVCR2 FLYWCH1 FMNL1 FMOD FN3KRP FNBP1L FNTB FOS FOXC1 FOXE1 FOXE3 FRMD1 FRMD3 FRMD4A FSTL1 FSTL4 FTH1 FURIN FYN FZD5 GAB2 GABBR2 GABRA3 GADL1 GALNT12 GALNT14 GALNT15 GALNT17 GALNT18 GALNT2 GARNL3 GATA4 GATA6 GATAD2A GBP2 GCGR GCK GCNT3 GCOM1 GDNF GEMIN8 GFAP GFI1 GFOD1 GFRA1 GGTLC1 GHITM GJD4 GLCE GLI2 GLIPR2 GLOD4 GLRA2 GLTP GLTPD2 GMCL1 GMPR GNB1 GOLGA7B GOLT1A GPAA1 GPAT3 GPC1 GPC6 GPD2 GPER1 GPR107 GPR26 GPR37L1 GPR39 GPR68 GPX3 GPX5 GPX7 GRAMD1B GRAMD2B GRAMD4 GREB1L GRIA1 GRID1 GRIK4 GRIN2A GRK2 GSE1 GSTA3 GSTO1 GTF2I GTF2IRD1 GTPBP4 GUCA1A GUCA2A GUCA2B GUCY1A2 GUCY2D GZMB GZMK H2BC9 H6PD HACE1 HAO2 HAS2 HBEGF HCLS1 HCN4 HCRTR1 HDAC11 HDAC5 HDGF HDHD3 HDLBP HECTD3 HELZ HES1 HEXB HGD HHAT HHIPL1 HHLA2 HIPK2 HIVEP1 HIVEP2 HK1 HK2 HKDC1 HLA-C HLA-E HLF HM13 HMCN2 HMGA1 HNRNPA3 HNRNPU HOXA5 HP HPCAL1 HPD HPDL HPS1 HRH1 HS3ST3A1 HS3ST5 HSD11B2 HSD17B6 HSPA12A HSPA4 HSPA9 HSPG2 HSPH1 HTR3A ICA1L ICAM2 ICE1 ICOSLG IDH1 IDH2 IER2 IFNGR1 IFNL2 IFNLR1 IFT52 IGDCC4 IGF1 IGF2BP2 IGFBP1 IGFBP3 IGFBPL1 IGSF21 IHH IKBKG IL10RA IL13RA1 IL1B IL21R IL22RA1 IL2RB IL31RA IL32 INAVA INHBB INKA2 INPP4B INPP5F INSC INSIG1 INSYN1 INTS4 IQGAP3 IRAK1 IRF1 IRF2BPL ISCA2 ISG20 IST1 ITGA2 ITGA6 ITGA9 ITPK1 ITPKC IWS1 IYD JAK1 JARID2 JMJD1C JRK KALRN KANK1 KATNIP KAZN KBTBD13 KCNA10 KCNAB1 KCNAB2 KCNB1 KCND3 KCNG1 KCNIP4 KCNK13 KCNK16 KCNK17 KCNK5 KCNMA1 KCNN2 KCNQ2 KCNQ4 KCNT1 KCTD15 KCTD16 KDM2A KDM4A KIAA0232 KIF14 KIF26B KIF3B KIF4B KIF9 KIFC1 KIR2DL4 KLC1 KLC4 KLF10 KLF13 KLF4 KLHL25 KLK6 KPNA6 KRT1 KRT19 KRT37 KRT4 KSR2 KYAT1 L3MBTL1 LACTBL1 LAMA5 LAMB2 LAMB3 LAMC2 LAMP3 LAPTM4A LAPTM4B LAPTM5 LARGE2 LARP1 LAS1L LASP1 LAT LBP LCE1C LCP2 LDB1 LDB2 LDHD LDLRAP1 LECT2 LEFTY1 LEO1 LGALS3BP LGR6 LHCGR LHFPL2 LHFPL7 LHX3 LIFR LIMK2 LIMS1 LINGO1 LIPC LIPH LITAF LMX1B LOC124900467 LOC124903372 LONRF3 LOXL4 LRFN2 LRIG1 LRP5 LRRC1 LRRC10B LRRC20 LRRC32 LRRC38 LRRC7 LRRC70 LRRFIP1 LRRN2 LRTM2 LSM3 LSM4 LTA4H LTBP1 LTBP2 LUZP4 LY6H LY75-CD302 LY9 LYPD2 LYPLA2 LYRM9 MACF1 MACROH2A1 MAFB MAGI1 MAL MAN1A1 MAN2C1 MAP1LC3A MAP1LC3B2 MAP2K3 MAP3K1 MAP3K14 MAP3K8 MAP3K9 MAP4 MAP6D1 MAPKAPK2 MAPKAPK3 MAPKBP1 MAPRE1 MAPRE3 MARCO MARK2 MARK3 MAST2 MATCAP2 MB21D2 MBTPS2 MCC MCFD2 MCHR1 MCM3 MCRIP1 MDGA1 MDH1 MEAK7 MED18 MEDAG MEGF9 MEIOB MFAP3 MFAP4 MFNG MGAT2 MGAT3 MGLL MGMT MGST3 MICALL1 MID1 MIEF1 MIER1 MIER3 MIIP MITF MIX23 MKNK2 MLIP MLX MLXIP MME MMP14 MMP16 MMP17 MNMIP1 MNT MOCS1 MOV10 MOV10L1 MPL MPP3 MPPED1 MR1 MRAP2 MRC2 MROH2B MROH5 MRPL12 MRPL14 MRPL15 MRPS22 MRPS23 MSC MSRB1 MT1F MT1X MTA3 MTHFD1 MTHFS MTMR14 MTMR2 MTSS1 MTSS2 MTUS2 MVB12B MVK MX2 MXD3 MXRA5 MYBPH MYEOV MYH14 MYL10 MYLK MYLK2 MYO10 MYO15B MYO18A MYO3B MYOM3 MYOZ2 MYT1 N4BP2 NAA25 NABP1 NADK NAGLU NANS NARS2 NBPF1 NCF4 NCMAP NCOA3 NCOR2 NCR2 NCS1 NDEL1 NDRG1 NDST1 NDST2 NDUFB4 NEK10 NEMP2 NENF NEO1 NEUROG2 NFASC NFE2L3 NFIB NFKBIA NGRN NHSL3 NIBAN2 NIPSNAP3B NIT1 NKAIN3 NKX2-5 NKX2-6 NLRP3 NMB NMBR NMNAT2 NMT2 NNMT NOG NOS1 NOTO NPAS2 NPFFR1 NPLOC4 NPR3 NPTX2 NPY4R NR1I2 NR1I3 NR3C1 NRAP NRDC NRG2 NRGN NRIP1 NRN1L NRP2 NRXN3 NSMCE2 NT5DC2 NT5DC3 NTM NTN1 NTRK3 NUAK2 NUMB NUP210 NUTF2 NXPH2 NXPH3 NYAP2 OAS1 OAT ODF1 OLFM2 OLIG2 ONECUT1 OPA1 OPRL1 OR2F1 OR5C1 OR6Q1 OSBPL9 OSGIN1 OST4 OTOF OTOS OTUD3 OXA1L OXGR1 P2RX7 P2RY2 P4HA1 P4HA2 PAAF1 PABPC1 PACS1 PACSIN1 PACSIN2 PADI1 PADI2 PADI3 PADI4 PADI6 PAPPA2 PAPSS2 PARD3B PARN PARP14 PARP16 PAX2 PBX1 PCDH7 PCK1 PCSK6 PCSK9 PCTP PDE11A PDE1A PDE1C PDE4C PDE8A PDE9A PDK2 PDK3 PDLIM4 PDP2 PDXK PDYN PDZK1 PDZK1IP1 PEMT PERP PET117 PEX10 PFDN4 PGAM1 PGAM2 PGAP1 PGPEP1 PHACTR2 PHACTR3 PHETA1 PHF21A PHLDB1 PHLDB2 PHYHIP PHYKPL PIGU PIK3AP1 PIK3CB PIK3R1 PIK3R5 PIM1 PIP4P2 PIP5KL1 PITPNM1 PITPNM2 PITX2 PKDCC PKHD1 PKN2 PLA2G5 PLAAT3 PLAT PLCE1 PLCG2 PLCL2 PLD5 PLEKHA8 PLEKHD1 PLEKHH1 PLEKHM3 PLEKHO1 PLIN1 PLIN4 PLOD2 PLPP1 PLPP3 PLPP4 PLXNA1 PLXNA2 PLXNA4 PLXNB1 PMEPA1 PML PNKD PNPLA1 PNPLA2 PNPLA7 PNRC1 PODN PODXL POLD1 POLD4 POLH POLI POLR3A POLR3B POLR3GL POU2AF1 POU3F1 PPARGC1B PPCDC PPFIA1 PPIA PPIF PPL PPP1R12A PPP1R15A PPP1R27 PPP1R9B PPP2CA PPP2R5C PPP4C PRAG1 PRAP1 PRDM1 PRDM2 PRDX6 PRELID1 PREP PREX1 PRKAB1 PRKACA PRKAG2 PRKCD PRKCE PRLH PRMT7 PRND PROB1 PROC PROX2 PRP4K PRPF40B PRPH2 PRR5 PRRC2C PRTG PSCA PSMA7 PSMC2 PSMC3IP PTBP1 PTDSS1 PTGER4 PTGFR PTGIS PTK2 PTMA PTP4A1 PTP4A3 PTPN21 PTPN23 PTPN9 PTPRE PTPRF PTPRK PTPRM PTPRN2 PTRH2 PVALB PXN RAB11FIP2 RAB11FIP4 RAB17 RAB24 RAB25 RAB30 RAB3B RAB4A RABGAP1L RAD23B RAD50 RAD51B RAET1G RAI1 RAI14 RALYL RAMP1 RAMP3 RANBP3L RAPGEF1 RAPGEF6 RARS1 RASAL1 RASEF RASGRF1 RASGRP2 RASSF2 RASSF6 RBBP7 RBFOX1 RBFOX2 RBM14-RBM4 RBM20 RBM23 RBM33 RBM38 RBPMS2 RC3H1 RCN1 RCOR1 RCOR3 RCSD1 RECQL5 REEP1 RETREG1 RFFL RFX2 RFX7 RGMA RGS3 RGS8 RGS9 RHBDF2 RHBG RHCG RHOBTB3 RHOF RHOU RHPN2 RICTOR RIMS2 RIMS3 RIN1 RIN2 RIN3 RIPOR1 RIPOR2 RIPOR3 RIPPLY2 RNASE3 RND3 RNF113B RNF144B RNF157 RNF169 RNF182 RNF7 RNLS RORA RPH3A RPL15 RPL38 RPL5 RPRM RPS29 RPS4Y2 RPS6KA1 RPS6KA3 RRAS2 RSPH1 RTL10 RTN1 RTN4IP1 RTN4RL2 RUBCN RUNX1 RUNX2 RXRA S1PR3 SACK1C SACK1F SACK1G SAMD12 SAMD14 SAMD4A SARDH SAXO4 SC5D SCAF4 SCAMP2 SCAP SCARB1 SCG3 SCGB1D2 SCML4 SCNN1D SCP2 SCRN1 SDC4 SDHB SDK1 SDK2 SDR42E1 SEC13 SEC14L1 SELENON SEMA3F SEMA4F SEMA4G SEMA5B SEMA7A SEPTIN4 SERBP1 SERINC2 SERINC5 SERPINA1 SERPINA6 SERPINE1 SERPINH1 SESTD1 SETD3 SFRP4 SGIP1 SGK1 SGK2 SGMS1 SGPL1 SGSH SH2D4B SH3BP4 SH3GL1 SH3GL3 SH3GLB1 SH3KBP1 SH3TC2 SHANK2 SHB SHISA4 SHISAL2A SHISAL2B SHPK SHQ1 SIAH2 SIK1 SIK3 SIKE1 SIPA1L3 SIVA1 SLA SLC12A2 SLC15A4 SLC16A10 SLC16A5 SLC1A2 SLC20A1 SLC22A1 SLC22A23 SLC22A7 SLC24A1 SLC25A10 SLC25A19 SLC25A42 SLC25A46 SLC26A5 SLC26A9 SLC27A3 SLC28A1 SLC28A3 SLC2A9 SLC34A2 SLC35B4 SLC35D2 SLC35D4 SLC35F3 SLC35H1 SLC38A10 SLC38A3 SLC3A2 SLC41A2 SLC43A1 SLC43A3 SLC44A4 SLC46A1 SLC47A2 SLC49A3 SLC4A8 SLC60A1 SLC6A2 SLC6A7 SLC6A9 SLC7A7 SLC9A1 SLC9A8 SLCO3A1 SLF2 SMAD3 SMAP2 SMCO4 SMG6 SMIM29 SMNDC1 SMURF1 SNCAIP SNCG SNRK SNRPF SNTB1 SNTB2 SNX16 SNX29 SNX33 SNX9 SORBS1 SOSTDC1 SOWAHC SOX6 SP100 SPACA9 SPAG17 SPARC SPATA2 SPG7 SPINT1 SPINT2 SPIRE2 SPMIP2 SPMIP3 SPOCK1 SPON1 SPOUT1 SPRED2 SPRY1 SRCIN1 SRL SRP72 SRPRB SRRM1 SSBP3 SSH1 SST SSUH2 ST3GAL6 ST8SIA2 STARD3 STAT6 STAU1 STAU2 STH STK17A STK24 STK3 STK35 STMN1 STMND1 STOML1 STON1 STPG4 STRA6 SUB1 SUCO SUFU SULF2 SULT1A2 SULT4A1 SUSD1 SUSD6 SYBU SYF2 SYN3 SYNC SYNDIG1L SYNPO SYS1 SYT15 SYT3 SYT6 SYTL3 TAC4 TACC2 TAF1C TAGAP TAGLN2 TANC1 TARS1 TATDN2 TBC1D15 TBC1D16 TBC1D21 TBC1D30 TBC1D32 TBC1D8 TBL1XR1 TBX1 TBX5 TCEA3 TCEAL1 TCF7 TCN1 TCOF1 TEAD4 TENM3 TENM4 TERF2IP TEX13C TFCP2L1 TG TGFB3 TGFBI TGFBR3 TGIF2 TGM2 THNSL2 THRAP3 THSD4 THSD7A TIAM1 TICRR TIFAB TIGD3 TIMP4 TLCD2 TLCD4 TLE3 TLE4 TLNRD1 TM4SF18 TM6SF1 TM7SF2 TMC3 TMC7 TMCC1 TMCC2 TMCO4 TMED10 TMEM108 TMEM127 TMEM132A TMEM132B TMEM132E TMEM17 TMEM171 TMEM176B TMEM200B TMEM238L TMEM242 TMEM244 TMEM250 TMEM259 TMEM273 TMEM38B TMEM45B TMEM50A TMEM61 TMEM63B TMEM64 TMEM72 TMEM89 TMEM98 TMIGD1 TMPRSS5 TNC TNFAIP2 TNFRSF13B TNFRSF1B TNFSF10 TNFSF18 TNFSF8 TNIP1 TNR TNRC6B TNS1 TNS3 TOE1 TOM1L2 TOP1MT TOX2 TP53I11 TP53INP1 TP63 TPD52L1 TPM1 TPM3 TPO TPST2 TRABD2B TRAK1 TREH TRERF1 TRIB1 TRIM2 TRIM25 TRIM26 TRIM29 TRIM33 TRIM35 TRIM47 TRIM63 TRIM71 TRIO TRIP10 TRIP13 TRMU TRPM6 TRPM7 TRPV4 TSC22D3 TSKU TSNARE1 TSPAN11 TSPAN18 TSPAN9 TTC8 TTL TTYH3 TULP1 TULP4 TUT7 TXNDC5 TXNDC8 UBA5 UBASH3B UBE2D2 UBE2O UBE3C UBIAD1 UBR4 UBTD1 UCKL1 UIMC1 ULK4 UMPS UPF1 UPK3A UQCRFS1 UQCRHL URAD URB2 URGCP-MRPS24 USP2 USP3 USP38 USP6NL UST UTY VAMP3 VAMP5 VAPB VASH2 VASN VCL VCX3B VDAC1 VEGFA VGLL4 VIL1 VIPR1 VOPP1 VPS37B VPS53 VWA7 VWCE VWF WDR1 WDR13 WDR20 WDR59 WDR72 WDR73 WFDC2 WHAMM WIF1 WNT10A WNT7A WNT8B WSB2 WWP2 XCR1 XKR4 XKR7 XPNPEP2 XPO1 XPO6 XTBD1 XYLT1 YPEL1 YTHDF1 YWHAB YY1 ZBTB16 ZBTB20 ZBTB42 ZBTB48 ZC3H12C ZC3H12D ZC3H18 ZC3H3 ZC3H7A ZCCHC8 ZDHHC16 ZFAND2A ZFAND3 ZFP36 ZFP36L1 ZFP90 ZFTA ZFYVE28 ZHX2 ZMAT3 ZMAT4 ZNF219 ZNF276 ZNF280B ZNF337 ZNF33B ZNF365 ZNF366 ZNF423 ZNF550 ZNF608 ZNF696 ZNF697 ZNF706 ZNF730 ZNF831 ZP4 ZPLD1 ZPR1 ZRANB1 ZSCAN26 ZSWIM4 ZSWIM6

Column: supp_gr.243345.118_Supplemental_Table_S8.xlsx-S8B_Het1A-HNF4A_2d_5x_open-Gene_Name
Caption: Supplemental Material
Genes (1842): AADACL4 ABCB11 ABCF3 ABCG2 ABHD17C ABHD2 ABHD4 ABI3BP ABLIM3 ABR ABRACL ABTB2 ABTB3 ACAN ACBD3 ACER3 ACKR2 ACKR3 ACOT11 ACOT7 ACOX2 ACOX3 ACOXL ACSBG1 ACSBG2 ACSL1 ACSL4 ACSL5 ACSL6 ACSM6 ACSS1 ACTL7A ACTL8 ACTR3 ACVR2A ADA ADAM10 ADAM19 ADAM7 ADAMTS14 ADAMTS17 ADAMTS18 ADARB1 ADCK1 ADCY8 ADCY9 ADCYAP1R1 ADD1 ADD3 ADGRA1 ADGRD1 ADGRF1 ADGRG2 ADGRL1 ADGRV1 ADM ADO ADORA2B ADPGK ADRA1B ADRA2A ADRA2B ADRB2 ADTRP AGBL1 AGK AGRP AGTPBP1 AIMP2 AJAP1 AKAP13 ALDH1A3 ALDH1B1 ALDH2 ALDH3B1 ALDH4A1 ALDH8A1 ALKBH5 ALOX5AP ALPK3 ALPP ALX4 AMER3 AMIGO1 AMOTL1 AMZ1 ANGEL1 ANGEL2 ANGPT1 ANGPTL2 ANKDD1A ANKEF1 ANKRD13B ANKRD40 ANKRD46 ANKRD9 ANKS1A ANO1 ANO10 ANO2 ANPEP ANXA11 ANXA13 ANXA2 AOX1 AP4S1 APBB2 APEH APLN APLP2 APOA1 APOBEC3A APOL1 APOL5 APPL2 ARAP3 AREL1 ARF6 ARFGAP3 ARHGAP17 ARHGAP23 ARHGAP29 ARHGAP35 ARHGAP6 ARHGEF10L ARHGEF16 ARHGEF2 ARHGEF6 ARID1B ARID5B ARK2N ARL8A ARL8B ARSG ASAP1 ASAP2 ASB7 ASIC2 ASPDH ASS1 ASXL1 ATG4C ATG7 ATOSA ATP10B ATP13A5 ATP1A2 ATP1A3 ATP2B2 ATP2B4 ATP5MJ ATP8B2 ATP9A AURKB AVP AXIN1 AZIN1 B3GNT5 B3GNT6 B3GNT7 B4GALT3 BACH2 BAIAP2 BASP1 BBOX1 BCAP31 BCAR1 BCAS4 BCL2L10 BCL2L11 BCL2L14 BCL3 BCL6 BCO1 BCR BICDL1 BIRC3 BLOC1S2 BLOC1S3 BLVRA BMF BMP4 BNC1 BOC BPIFB1 BPIFB4 BPNT2 BRD7 BRF1 BRINP1 BRINP2 BRME1 BSN BTBD1 BTNL8 C12orf75 C14orf132 C16orf96 C17orf75 C1QL1 C1QTNF1 C1QTNF4 C1QTNF8 C1orf105 C1orf141 C1orf210 C20orf204 C2CD3 C3orf18 C3orf52 C6orf132 C7orf33 C8B CABLES1 CABP1 CACNA2D2 CACNA2D3 CADPS CALCB CALD1 CALHM2 CALM1 CAMK2A CAMK2G CAMKK2 CAPN11 CAPN2 CAPZA1 CARD10 CARS1 CAST CASZ1 CATSPER3 CATSPERB CBLB CBY3 CCDC117 CCDC124 CCDC158 CCDC180 CCDC69 CCDC81 CCDC88C CCKAR CCN1 CCNJL CCNY CCR1 CCSER2 CD109 CD163 CD200 CD226 CD28 CD300A CD300LD CD46 CD47 CD55 CD58 CD6 CD82 CDC14B CDC34 CDC42 CDC42BPG CDC42SE2 CDC50B CDCA7L CDCA8 CDH13 CDH19 CDH22 CDH23 CDH3 CDH4 CDH6 CDHR2 CDK1 CDK18 CDK3 CDKL1 CDKN1A CDON CDR2 CDRT4 CDS2 CDX1 CEBPD CEMIP2 CENPF CEP350 CERK CES4A CFAP20 CFAP54 CFAP90 CFL1 CHAMP1 CHAT CHDH CHGA CHKA CHL1 CHMP4B CHPT1 CHRNB1 CHRNB4 CIAO2A CIDEC CIMAP2 CIMIP1 CIRBP CIROZ CISH CLCN4 CLDN10 CLDN14 CLDN16 CLDN2 CLDN23 CLDN25 CLDN7 CLEC16A CLEC18B CLIC5 CLMN CLMP CLPP CLSTN2 CLTB CMBL CMIP CMTM7 CMTM8 CNGB1 CNNM1 CNOT1 CNOT12 CNPY1 CNST CNTF CNTN2 CNTNAP2 CNTROB COCH COG4 COL13A1 COL22A1 COL26A1 COL6A5 COL9A2 COMMD9 COPG1 CORO2A CORO2B COTL1 COX4I2 COX6A2 COX6C CP CPA6 CPB2 CPD CPEB3 CPM CPN1 CPNE8 CPOX CPT1A CPXM2 CRABP1 CREB3L3 CREG2 CRHR1 CRHR2 CRK CRYBA1 CRYBG2 CSAD CSF2RB CSF3R CSNK2A3 CTCFL CTDSP1 CTDSP2 CTDSPL CTH CTNNB1 CTNND2 CTSL CTXND1 CXADR CXCL12 CXXC5 CYB5A CYCS CYP11A1 CYP1A1 CYP1A2 CYP26B1 CYP2B6 CYP2S1 CYP2W1 CYP4B1 CYRIA CYRIB CYTH1 DAB2IP DACT1 DAD1 DAP DAP3 DAPK1 DAPK2 DBI DCAF1 DCAF12 DCANP1 DCHS1 DCTD DDX11 DDX55 DDX56 DELE1 DENND1B DENND2A DENND2B DENND4A DEPTOR DGAT2 DGLUCY DHCR7 DHRS11 DHRS3 DIAPH1 DIO1 DIPK1A DIRAS3 DIS3L DIS3L2 DKK3 DLG1 DLGAP4 DLST DLX3 DMBX1 DMD DMRTB1 DMXL2 DNAAF11 DNAAF19 DNAAF4 DNAH5 DNAJC18 DNAJC5 DNAJC6 DNASE1L3 DNMBP DNMT1 DNMT3L DOK1 DOLPP1 DONSON DOP1B DPP4 DPP6 DPYSL3 DRC4 DRD2 DSCAML1 DSN1 DST DTNBP1 DUSP5 DUSP6 DVL1 DVL3 DYNC2I2 DYNLRB2 DYSF E2F3 EAPP ECE1 ECHDC3 ECT2 EDC3 EDDM3B EDF1 EDN1 EDN2 EDN3 EEF2 EEIG1 EEPD1 EFEMP1 EFNA1 EFR3A EGFL7 EHD1 EID3 EIF4EBP2 EIF4G3 ELAC1 ELF3 ELF4 ELK3 ELL ELL2 ELOC EMILIN2 EMP1 ENAH ENGASE ENOX2 EPAS1 EPB41L1 EPB41L3 EPB41L4A EPB41L4B EPDR1 EPG5 EPHB1 EPPK1 EPS15L1 ERC2 ERCC4 ERLIN1 ESCO1 ESR1 ESYT2 ESYT3 ETFBKMT ETNPPL ETS1 ETS2 ETV1 ETV6 EVA1B EVA1C EVX1 EXOC6B EXOC7 EXPH5 EXT1 EXTL1 EYA2 EYA3 F2R F2RL1 F2RL2 FA2H FABP12 FABP6 FADD FADS3 FAF2 FAM114A2 FAM124B FAM163A FAM241B FAM9A FAM9B FAM9C FANCC FASLG FAT1 FBN2 FBXL7 FBXO17 FBXO27 FBXO32 FBXO44 FBXW11 FCER1G FCHO2 FCHSD2 FCSK FEM1B FGF10 FGF12 FGF14 FGFR2 FGFR4 FHAD1 FHIT FHL1 FLI1 FLNB FLVCR2 FLYWCH1 FMNL1 FMOD FN3KRP FNBP1L FNTB FOS FOXC1 FOXE1 FOXE3 FRMD1 FRMD3 FRMD4A FSTL1 FSTL4 FTH1 FURIN FYN FZD5 GAB2 GABBR2 GABRA3 GADL1 GALNT12 GALNT14 GALNT15 GALNT17 GALNT18 GALNT2 GARNL3 GATA4 GATA6 GATAD2A GBP2 GCGR GCK GCNT3 GCOM1 GDNF GEMIN8 GFAP GFI1 GFOD1 GFRA1 GGTLC1 GHITM GJD4 GLCE GLI2 GLIPR2 GLOD4 GLRA2 GLTP GLTPD2 GMCL1 GMCL2 GMPR GNB1 GOLGA7B GOLT1A GPAA1 GPAT3 GPC1 GPC6 GPD2 GPER1 GPR107 GPR26 GPR37L1 GPR39 GPR68 GPX3 GPX5 GPX7 GRAMD1B GRAMD2B GRAMD4 GREB1L GRIA1 GRID1 GRIK4 GRIN2A GRK2 GSE1 GSTA3 GSTO1 GTF2I GTF2IRD1 GTPBP4 GUCA1A GUCA2A GUCA2B GUCY1A2 GUCY2D GZMB GZMK H2BC9 H6PD HACE1 HAO2 HAS2 HBEGF HCLS1 HCN4 HCRTR1 HDAC11 HDAC5 HDGF HDHD3 HDLBP HECTD3 HELZ HES1 HEXB HFE HGD HHAT HHIPL1 HHLA2 HIPK2 HIVEP1 HIVEP2 HK1 HK2 HKDC1 HLA-C HLA-E HLF HM13 HMCN2 HMGA1 HNRNPA3 HNRNPU HOXA5 HP HPCAL1 HPD HPDL HPS1 HRH1 HS3ST3A1 HS3ST5 HSD11B2 HSD17B6 HSPA12A HSPA4 HSPA9 HSPG2 HSPH1 HTR3A ICA1L ICAM2 ICE1 ICOSLG IDH1 IDH2 IER2 IFNGR1 IFNL2 IFNLR1 IFT52 IGDCC4 IGF1 IGF2BP2 IGFBP1 IGFBP3 IGFBPL1 IGSF21 IHH IKBKG IL10RA IL13RA1 IL1B IL21R IL22RA1 IL2RB IL31RA IL32 INAVA INHBB INKA2 INPP4B INPP5F INSC INSIG1 INSYN1 INTS4 IQGAP3 IRF1 IRF2BPL ISCA2 ISG20 IST1 ITGA2 ITGA6 ITGA9 ITPK1 ITPKC IWS1 IYD JAK1 JARID2 JMJD1C JRK KALRN KANK1 KATNIP KAZN KBTBD13 KCNA10 KCNAB1 KCNAB2 KCNB1 KCND3 KCNG1 KCNIP4 KCNK13 KCNK16 KCNK17 KCNK5 KCNMA1 KCNN2 KCNQ2 KCNQ4 KCNT1 KCTD15 KCTD16 KDM2A KDM4A KIAA0232 KIF14 KIF26B KIF3B KIF4B KIF9 KIFC1 KIR2DL4 KLC1 KLC4 KLF10 KLF13 KLF4 KLHL23 KLHL25 KLK6 KPNA6 KRT1 KRT19 KRT37 KRT4 KSR2 KYAT1 L3MBTL1 LACTBL1 LAMA5 LAMB2 LAMC2 LAMP3 LAPTM4A LAPTM4B LAPTM5 LARGE2 LARP1 LAS1L LASP1 LAT LBP LCE1C LCP2 LDB1 LDB2 LDHD LDLRAP1 LECT2 LEFTY1 LEO1 LGALS3BP LGR6 LHCGR LHFPL2 LHFPL7 LHX3 LIFR LIMK2 LIMS1 LINGO1 LIPC LIPH LITAF LMX1B LONRF3 LOXL4 LRFN2 LRIG1 LRP5 LRRC1 LRRC10B LRRC20 LRRC32 LRRC38 LRRC7 LRRC70 LRRFIP1 LRRN2 LRTM2 LSM3 LSM4 LTA4H LTBP1 LTBP2 LUZP4 LY6H LY75-CD302 LY9 LYPD2 LYPLA2 LYRM9 MACF1 MACROH2A1 MAFB MAGI1 MAL MAN1A1 MAP1LC3A MAP1LC3B2 MAP2K3 MAP3K1 MAP3K14 MAP3K8 MAP3K9 MAP4 MAP6D1 MAPKAPK2 MAPKAPK3 MAPKBP1 MAPRE1 MAPRE3 MARCO MARK2 MARK3 MAST2 MATCAP2 MB21D2 MBTPS2 MCC MCFD2 MCHR1 MCM3 MCRIP1 MDGA1 MDH1 MEAK7 MED18 MEDAG MEGF9 MEIOB MFAP3 MFAP4 MFNG MGAT2 MGAT3 MGLL MGMT MGST3 MICALL1 MID1 MIEF1 MIER1 MIER3 MIIP MITF MIX23 MKNK2 MLIP MLX MLXIP MME MMP14 MMP16 MMP17 MNMIP1 MNT MOCS1 MOV10 MOV10L1 MPL MPP3 MPPED1 MR1 MRAP2 MRC2 MROH2B MROH5 MRPL12 MRPL14 MRPL15 MRPS22 MRPS23 MSANTD3-TMEFF1 MSC MSRB1 MT1F MT1X MTA3 MTHFD1 MTHFS MTMR14 MTMR2 MTSS1 MTSS2 MTUS2 MVB12B MVK MX2 MXD3 MXRA5 MYBPH MYEOV MYH14 MYL10 MYLK MYLK2 MYO10 MYO15B MYO18A MYO3B MYOM3 MYOZ2 MYT1 N4BP2 NAA25 NABP1 NADK NAGLU NANS NARS2 NBPF1 NCF4 NCMAP NCOA3 NCOR2 NCR2 NCS1 NDEL1 NDRG1 NDST1 NDST2 NDUFB4 NEK10 NEMP2 NENF NEO1 NEUROG2 NFASC NFE2L3 NFIB NFKBIA NGRN NHSL3 NIBAN2 NIPSNAP3B NIT1 NKAIN3 NKX2-5 NKX2-6 NLRP3 NMB NMBR NMNAT2 NMT2 NNMT NOG NOS1 NOTO NPAS2 NPFFR1 NPLOC4 NPR3 NPTX2 NPY4R NR1I2 NR1I3 NR3C1 NRAP NRDC NRG2 NRGN NRIP1 NRN1L NRP2 NRXN3 NSMCE2 NT5DC2 NT5DC3 NTM NTN1 NTRK3 NUAK2 NUMB NUP210 NUTF2 NXPH2 NXPH3 NYAP2 OAS1 OAT ODF1 OLFM2 OLIG2 ONECUT1 OPA1 OPRL1 OR2F1 OR5C1 OR6Q1 ORAI1 OSBPL9 OSGIN1 OST4 OTOF OTOS OTUD3 OXA1L OXGR1 P2RX7 P2RY2 P4HA1 P4HA2 PAAF1 PABPC1 PACS1 PACSIN1 PACSIN2 PADI1 PADI2 PADI3 PADI4 PADI6 PALM2AKAP2 PAPPA2 PAPSS2 PARD3B PARN PARP14 PARP16 PAX2 PBX1 PCDH7 PCK1 PCSK6 PCSK9 PCTP PDE11A PDE1A PDE1C PDE8A PDE9A PDK2 PDK3 PDLIM4 PDP2 PDXK PDYN PDZK1 PDZK1IP1 PEMT PERP PET117 PEX10 PFDN4 PGAM1 PGAM2 PGAP1 PGPEP1 PHACTR2 PHACTR3 PHETA1 PHF21A PHLDB1 PHLDB2 PHYHIP PHYKPL PIGU PIK3AP1 PIK3CB PIK3R1 PIK3R5 PIM1 PIP4P2 PIP5KL1 PITPNM1 PITPNM2 PITX2 PKDCC PKHD1 PKN2 PLA2G2C PLA2G5 PLAAT3 PLAT PLCE1 PLCG2 PLCL2 PLD5 PLEKHA8 PLEKHD1 PLEKHH1 PLEKHM3 PLEKHO1 PLIN1 PLIN4 PLOD2 PLPP1 PLPP3 PLPP4 PLXNA1 PLXNA2 PLXNA4 PLXNB1 PMEPA1 PML PNKD PNPLA1 PNPLA2 PNPLA7 PNRC1 PODN PODXL POLD1 POLD4 POLH POLI POLR3A POLR3B POLR3GL POU2AF1 POU3F1 PPARGC1B PPCDC PPFIA1 PPIA PPIF PPL PPP1R12A PPP1R15A PPP1R27 PPP1R9B PPP2CA PPP2R5C PPP4C PRAG1 PRAP1 PRDM1 PRDM2 PRDX6 PRELID1 PREP PREX1 PRKAB1 PRKACA PRKAG2 PRKCD PRKCE PRLH PRMT7 PRND PROB1 PROC PROX2 PRP4K PRPF40B PRPH2 PRR5 PRRC2B PRRC2C PRTG PSCA PSMA7 PSMC2 PSMC3IP PTBP1 PTDSS1 PTGER4 PTGFR PTGIS PTK2 PTMA PTP4A1 PTP4A3 PTPN21 PTPN23 PTPN9 PTPRE PTPRF PTPRK PTPRM PTPRN2 PTRH2 PVALB PXN RAB11FIP2 RAB11FIP4 RAB17 RAB24 RAB25 RAB30 RAB3B RAB4A RABGAP1L RAD23B RAD50 RAD51B RAET1G RAI1 RAI14 RALYL RAMP1 RAMP3 RANBP3L RAPGEF1 RAPGEF6 RARS1 RASAL1 RASEF RASGRF1 RASGRP2 RASSF2 RASSF6 RBBP7 RBFOX1 RBFOX2 RBM14-RBM4 RBM20 RBM23 RBM33 RBM38 RBPMS2 RC3H1 RCN1 RCOR1 RCOR3 RCSD1 RECQL5 REEP1 RETREG1 RFFL RFLNA RFX2 RFX7 RGMA RGS3 RGS8 RGS9 RHBDF2 RHBG RHCG RHOBTB3 RHOF RHOU RHPN2 RICTOR RIMS2 RIMS3 RIN1 RIN2 RIN3 RIPOR1 RIPOR2 RIPOR3 RIPPLY2 RNASE3 RND3 RNF113B RNF144B RNF157 RNF169 RNF182 RNF7 RNLS RORA RPH3A RPL15 RPL38 RPL5 RPRM RPS29 RPS4Y2 RPS6KA1 RPS6KA3 RRAS2 RSPH1 RTL10 RTN1 RTN4IP1 RTN4RL2 RUBCN RUNX1 RUNX2 RXRA S1PR3 SACK1C SACK1F SACK1G SAMD12 SAMD14 SAMD4A SARDH SAXO4 SC5D SCAF4 SCAMP2 SCAP SCARB1 SCG3 SCGB1D2 SCML4 SCNN1D SCP2 SCRN1 SDC4 SDHB SDK1 SDK2 SDR42E1 SEC13 SEC14L1 SELENON SEMA3F SEMA4F SEMA4G SEMA5B SEMA7A SERBP1 SERINC2 SERINC5 SERPINA1 SERPINA6 SERPINE1 SERPINH1 SESTD1 SETD3 SFRP4 SGIP1 SGK1 SGK2 SGMS1 SGPL1 SGSH SH2D4B SH3BP4 SH3GL1 SH3GL3 SH3GLB1 SH3KBP1 SH3TC2 SHANK2 SHB SHISA4 SHISAL2A SHISAL2B SHPK SHQ1 SIAH2 SIK1 SIK3 SIKE1 SIPA1L3 SIVA1 SLA SLC12A2 SLC15A4 SLC16A10 SLC16A5 SLC1A2 SLC20A1 SLC22A1 SLC22A23 SLC22A7 SLC24A1 SLC25A10 SLC25A19 SLC25A42 SLC25A46 SLC26A5 SLC26A9 SLC27A3 SLC28A1 SLC28A3 SLC2A9 SLC34A2 SLC35B4 SLC35D2 SLC35D4 SLC35F3 SLC35H1 SLC38A10 SLC38A3 SLC3A2 SLC41A2 SLC43A1 SLC43A3 SLC44A4 SLC46A1 SLC47A2 SLC49A3 SLC4A8 SLC60A1 SLC6A2 SLC6A7 SLC6A9 SLC7A7 SLC9A1 SLC9A8 SLCO3A1 SLF2 SMAD3 SMAP2 SMCO4 SMG6 SMIM29 SMNDC1 SMURF1 SNCAIP SNCG SNRK SNRPF SNTB1 SNTB2 SNX16 SNX29 SNX33 SNX9 SOD2 SORBS1 SOSTDC1 SOWAHC SP100 SPACA9 SPAG17 SPARC SPATA2 SPATA31C2 SPATS1 SPG7 SPINT1 SPINT2 SPIRE2 SPMIP2 SPMIP3 SPOCK1 SPON1 SPOUT1 SPRED2 SPRY1 SRCIN1 SRL SRP72 SRPRB SRRM1 SSBP3 SSH1 SST SSUH2 ST3GAL6 ST8SIA2 STARD3 STAT6 STAU1 STAU2 STH STK17A STK24 STK3 STK35 STMN1 STMND1 STOML1 STON1 STPG4 STRA6 SUB1 SUCO SUFU SULF2 SULT1A2 SULT4A1 SUSD1 SUSD6 SYBU SYF2 SYN3 SYNC SYNDIG1L SYNPO SYS1 SYT15 SYT3 SYT6 SYTL3 TAC4 TACC2 TAF1C TAGAP TAGLN2 TANC1 TARS1 TATDN2 TBC1D15 TBC1D16 TBC1D21 TBC1D30 TBC1D32 TBC1D8 TBCE TBL1XR1 TBX1 TBX5 TCEA3 TCEAL1 TCF7 TCN1 TCOF1 TEAD4 TENM3 TENM4 TERF2IP TEX13C TFCP2L1 TG TGFB3 TGFBI TGFBR3 TGIF2 TGM2 THNSL2 THRAP3 THSD4 THSD7A TIAM1 TICRR TIFAB TIGD3 TIMP4 TLCD2 TLCD4 TLE3 TLE4 TLNRD1 TM4SF18 TM6SF1 TM7SF2 TMC3 TMC7 TMCC1 TMCC2 TMCO4 TMED10 TMEM108 TMEM127 TMEM132A TMEM132B TMEM132E TMEM17 TMEM171 TMEM176B TMEM200B TMEM238L TMEM242 TMEM244 TMEM250 TMEM259 TMEM273 TMEM38B TMEM45B TMEM50A TMEM61 TMEM63B TMEM64 TMEM72 TMEM89 TMEM98 TMIGD1 TMPRSS5 TNC TNFAIP2 TNFRSF13B TNFSF10 TNFSF18 TNFSF8 TNIP1 TNR TNRC6B TNS1 TNS3 TOE1 TOM1L2 TOP1MT TOX2 TP53I11 TP53INP1 TP63 TPD52L1 TPM1 TPM3 TPO TPST2 TRABD2B TRAK1 TREH TRERF1 TRIB1 TRIM2 TRIM25 TRIM26 TRIM29 TRIM33 TRIM35 TRIM47 TRIM63 TRIM71 TRIO TRIP10 TRIP13 TRMU TRPM6 TRPM7 TRPV4 TSC22D3 TSKU TSNARE1 TSPAN11 TSPAN18 TSPAN9 TTC8 TTL TTYH3 TULP1 TULP4 TUT7 TXNDC5 TXNDC8 UBA5 UBASH3B UBE2D2 UBE2O UBE3C UBIAD1 UBR4 UBTD1 UCKL1 UIMC1 ULK4 UMPS UPF1 UPK3A UQCRFS1 UQCRHL URAD URB2 URGCP-MRPS24 USP2 USP3 USP38 USP6NL UST UTY VAMP3 VAMP5 VAPB VASH2 VASN VCL VCX3B VDAC1 VEGFA VGLL4 VIL1 VIPR1 VOPP1 VPS37B VPS53 VWA7 VWCE VWF WDR1 WDR13 WDR20 WDR59 WDR72 WDR73 WFDC2 WHAMM WIF1 WNT10A WNT7A WNT8B WSB2 WWP2 XCR1 XKR4 XKR7 XPNPEP2 XPO1 XPO6 XTBD1 XYLT1 YPEL1 YTHDF1 YWHAB ZBTB16 ZBTB20 ZBTB42 ZBTB48 ZC3H12C ZC3H12D ZC3H18 ZC3H3 ZC3H7A ZCCHC8 ZDHHC16 ZFAND2A ZFAND3 ZFP36 ZFP36L1 ZFP90 ZFTA ZFYVE28 ZHX2 ZMAT3 ZMAT4 ZNF219 ZNF276 ZNF280B ZNF337 ZNF33B ZNF365 ZNF366 ZNF423 ZNF550 ZNF608 ZNF696 ZNF697 ZNF706 ZNF730 ZNF831 ZP4 ZPLD1 ZPR1 ZRANB1 ZSCAN26 ZSWIM4 ZSWIM6
